Paper: PMC7075888
Source: Rummagene, which extracts columns of genes from supplementary tables. Genes are given as human symbols even where the study used another organism, and not in the table's order.

Column: 41467_2020_15220_MOESM8_ESM.xlsx-Druggable_Gene_Categories_DGIdb-search_term
Caption: associated with early transcriptional changes, we next compared the 897 MLL-ENL-specific drop-outs with the 1**5**  Supplementary Data 5
Genes (47): PRMT7, CTPS1, DHX33, BUB3, PSMB5, RCC2, LDHA, CCNB2, TAF1B, EIF3F, PRMT1, DIS3, REV1, USP37, XRCC3, C1QBP, DHODH, ZNHIT3, RFC4, BORA, TFDP1, BUB1, H2AX, SLC25A26, NME6, TACC3, TELO2, TCERG1, SGMS2, CDC25A, CEP85, HNRNPU, BUB1B, GNE, SEPHS2, CDC7, CCNB1, FBXO5, MARS2, ATM, PTGES3, GTSE1, RTN4IP1, GTF3C4, FKBP3, XPO5, TRIM37
